Paper: PMC3814312
Source: Rummagene, which extracts columns of genes from supplementary tables. Genes are given as human symbols even where the study used another organism, and not in the table's order.

Column: pgen.1003888.s012.docx-0-Gene_name
Caption: β-actin, which were not modified by the experimental conditions. The primers are provided in **Table S3**  5′-3′ primer sequence used for standard and real-time PCR.(DOCX)  Click here for additional data file
Genes (5): ATF3 DDIT3 GAPDH OAZ1 TRMT10A
